Paper: PMC13808904
Gene lists read by software from the paper's tables and supplementary files (Rummagene). Names were converted to human gene symbols, whatever the organism studied; row order is not kept.

Column: 41586_2026_11153_MOESM13_ESM.xlsx-AR_score-Supplementary_Table_11_AR_score_-_ARG_10_and_ARG_6_genes_PMID_29017058; 41586_2026_11153_MOESM17_ESM.xlsx-Extended_Data_Fig_1k-Source_Data_-_Extended_Data_Fig_1k; 41586_2026_11153_MOESM17_ESM.xlsx-Extended_Data_Fig_2b-Source_Data_-_Extended_Data_Fig_2b
Genes (10): KLK2, NKX3-1, ALDH1A3, PLPP1, TMPRSS2, STEAP4, FKBP5, KLK3, PMEPA1, AR

Column: 41586_2026_11153_MOESM13_ESM.xlsx-AR_score-Unnamed_3
Genes (6): NKX3-1, PMEPA1, KLK3, AR, TMPRSS2, KLK2

Column: 41586_2026_11153_MOESM13_ESM.xlsx-NE_score-Supplementary_Table_11_NE_score_-_NE_10_and_NE_6_genes_PMID_29017058
Genes (10): CHRNB2, CHGA, NKX2-1, SCG3, PCSK1, ELAVL4, ENO2, SYP, SCN3A, CHGB

Column: 41586_2026_11153_MOESM13_ESM.xlsx-NE_score-Unnamed_3
Genes (6): SYP, SCG3, INSM1, CHGA, ASCL1, SEZ6

Column: 41586_2026_11153_MOESM13_ESM.xlsx-EMT_score-Supplementary_Table_11_EMT_score_-_GAVISH_3CA_MALIGNANT_METAPROGRAM_13_EMT_2_genes_PMID_37258682
Genes (47): RBP1, MMP7, FLNA, THBS1, KRT17, PTHLH, ITGA6, S100A2, TGFBI, ITGB1, ITGB6, SERPINE1, MT2A, PLAU, RHOD, PDLIM7, LGALS1, LAMB3, KRT7, PDPN, COL17A1, TGM2, FSTL3, CDA, IL32, CST6, IGFBP6, EMP3, PLAUR, ITGA3, DCBLD2, INHBA, ITGAV, TNC, LAMA3, LAMC2, IGFBP7, PMEPA1, CDKN1A, CAV1, F3, FN1, ANXA3, PRSS23, SERPINE2, CAVIN3, COXFA4L3

Column: 41586_2026_11153_MOESM13_ESM.xlsx-ASCL1_score-Supplementary_Table_11_ASCL1_score_-_NOURUZI_NEPC_ASCL1_TARGETS_genes_PMID_35477723
Genes (128): RNF183, LOXL4, LPIN1, ZACN, NFATC2, SLC35D3, DUSP6, GRM4, LMO3, B3GNT8, CD300A, AVPR1B, GFI1, TMEM63A, ELOVL3, C14orf180, SATB1, JAKMIP1, SLC35F3, KCNK9, INSR, CSF3R, NUP210, BMP8A, CAND2, XKR6, KIFC3, NKAIN2, RET, TPO, TMEM61, KIF26A, CABLES1, PLXNA2, IL17C, DOK5, NTSR2, ADGRF1, TMEM181, RIMS2, SLC6A6, IGFN1, EPB41L4B, SACK1A, FOXB1, PNMA3, SMPD3, LGR5, ST6GAL2, SFTA3, MMP16, SLC6A20, PCBP3, GTSF1L, MBOAT1, MICAL2, KASH5, EGR2, ATP2C1, PAH, PROM1, PRSS38, SCIN, DSCAML1, AMER3, ABTB2, SNAI3, BAIAP3, SRL, DEPTOR, TRIM67, BEND7, ADCY5, RASGEF1A, OPRD1, EPHB1, MYRIP, ARHGAP4, GRID1, LOXHD1, MGLL, EPAS1, CNKSR3, GFRA4, UTS2R, EPOR, DMRTA2, FAM167A, LRTM2, SLC26A9, CDC50B, GPR137B, NPTX1, CIROZ, PAX9, DLL4, CHGA, SH2D4B, FBN3, ANO9, RASSF5, WNT9A, CIB4, CBLN2, FGF18, GRIN2C, SPATA13, SSTR5, LPCAT1, SLC45A4, RALYL, HRC, SEMA5B, LRRN4, ZNF621, SLC67A2, MROH1, PLXND1, PAX5, KISS1R, SOBP, ATP2A3, EYA1, TFCP2L1, TNS1, MUC5B, GPR142, SLC6A3

Column: 41586_2026_11153_MOESM13_ESM.xlsx-SNAI1_score-Supplementary_Table_11_SNAI1_score_-_SNAI1_TARGET_GENES_genes_PMID_30445619
Genes (407): KCNQ1, TOR1AIP1, ZNF223, RAB11A, SLC22A31, PSTK, SYCE3, EIF3E, STARD10, STAT6, KSR2, RAB3IP, RDH13, NFKB1, SNRPA, HIGD2A, DMPK, MARCHF9, SLC24A1, KMT2A, TFRC, MCCC1, DDX5, FAM187A, SMAD3, DDX18, DEDD2, CFAP418, TJP2, INTS14, PGD, CUL4A, HYPK, NPEPPS, GSE1, LSR, IK, RPL18A, INTS12, ADAMTS6, FDPS, R3HDM1, ZNF526, PRKCH, PICK1, HSBP1L1, CLDN7, ACOX3, NME1, MT-CO3, SMG9, NELFA, CIRBP, DPH7, LNX1, DNAAF19, ATL1, METTL2A, UACA, ZRANB3, STX16, SNAI1, MT-CO1, USP48, EIF2S2, TIMM44, TMEM125, C2orf15, SCAND1, SULT2B1, AHSA1, MBP, CNBD2, ZNF687, MRPL38, CYB5D1, PRSS37, TMEM87A, PPIB, CCAR2, FGD4, RPL5, PGAM5, MFSD8, MAP3K11, RPS20, GOLT1A, PIM1, FA2H, DEAF1, HOMER1, BSPRY, TBC1D17, ACTMAP, NAA38, WDR77, LAMA3, NDUFA9, NFE2L2, KDF1, GSK3A, WRAP53, SCAMP2, UQCC6, REPIN1, HNRNPL, MT-ND4, CAPN10, CFAP20, KLHDC4, EDC3, IL15RA, SHC2, CEP95, ARV1, PI4K2B, EFTUD2, ZNF785, WSCD1, MT-ND6, TMEM87B, RNF19A, KLHL36, NBPF1, SELENOT, ADIRF, PCID2, IER5L, INTS4, NIPAL3, TMEM165, RABGGTB, FAM174A, DUSP6, FBP1, VMAC, UBE2M, SLC30A10, ACP2, NDUFA11, YJU2, AKT1S1, ACLY, ZSCAN16, ISG20, SKA3, SSBP1, ZNF14, JADE1, MT-ND4L, HAUS5, DUX4, ZNF629, PAWR, PLEC, SHTN1, CSNK2A1, PRR27, NFATC4, PLCB4, TRIM8, EHD1, TUFT1, MTERF4, ANKHD1, ZNF749, PPP3CB, CCT3, TTC6, ITGA3, C17orf75, WTAP, NOP16, SEL1L3, NR1H3, GRHL2, MAL2, MAP4K5, TXNDC12, LCN15, NASP, TSPAN31, HEXIM1, DRC10, LAPTM4A, PGM3, TRMT44, PYM1, MRPL1, ZFYVE28, RPS6, SLC22A23, POLR1B, KIF18A, TPCN1, ZNF225, ASTL, NDUFC1, SNX8, PRMT5, MED4, CHAC1, HMBOX1, LLGL2, AAAS, PHF14, PCLAF, PAXIP1, GNAL, TBC1D19, KANK3, KIF20A, TM7SF3, LFNG, RBBP4, ENTPD8, SEC23B, PTBP1, VIPAS39, LRIG2, GCA, ZNFX1, TOB1, TWNK, CADPS2, MAPRE2, ITGB4, IL17C, TMEM129, MAGOHB, ZC3H10, MT-ATP6, ADCK5, YAP1, GABPB1, PRPSAP2, ANKHD1-EIF4EBP3, FRMD5, UBP1, SET, AIDA, ME3, BCLAF1, ATP5PB, GANC, USP17L24, APH1B, C11orf52, NDC1, MT-ATP8, NOL4L, JUP, MLLT3, NDUFV2, BRD8, ABR, MYO5B, TDRKH, CAST, ATAD2, ASCC2, ACTR6, POLR1H, CAPZA2, ATG4D, GLRX, SLC68A1, ABHD18, STRBP, TTC13, FNTB, IL15, PRRG2, ATP6V0E2, DGKA, MCM7, VPS13C, NME1-NME2, SCAI, P3H4, BTF3L4, POC5, DEGS2, COL4A2, GRB7, HEXA, BROX, EPS8L2, SRBD1, PEX12, MRPL57, CCDC6, NOMO3, CRELD1, TRIP4, ZNF775, NAA60, MGRN1, GSTCD, TAF3, GPR107, AGPS, WDR11, GRHL3, PITPNM1, ESRP2, TSGA10, PDE4C, EPG5, BANP, UBXN2B, ZSCAN25, H3-3B, ARRDC3, LAMA5, MT-ND5, ZNF133, POU6F1, GBA1, DDR1, IFNAR1, G3BP1, DSTYK, SPANXB1, LARGE2, TMEM80, PCDH12, OSGEPL1, FOXP1, PRR15L, PCGF1, EPB41L5, BOP1, C1orf174, AGPAT3, FAM174B, ODC1, SYT8, C6orf52, MIEF2, ERAP1, METTL15, ZNF358, PALD1, SFT2D2, ULK3, MCM3, MT-CYB, TMEM184A, MT-ND1, NOSIP, NEDD9, TRAF4, ZNF233, FKBP10, EEF1G, SEC11C, HSD17B11, MSMP, CYP2D6, MRPL43, VPS26C, MGAT1, COQ7, MAN2A2, MMP15, EMX1, ESPN, TMEM101, TSLIG1, NPDC1, STPG1, ZNF354B, KIAA1671, TMC4, MUC6, CFAP99, TNPO3, PPIG, SEMA4B, IFRD2, TACC3, ATF2, NDUFA2, CCDC146, PADI2, PLPP5, MFAP1, MED16, BAG6, SNX16, G3BP2, KRR1, FAM229B, SIN3A, FOXA1, OAS1, C12orf76, SEC22B, NFKBIA, KANK2, METTL2B, SEPTIN9, SERINC4, TSACC, INTS9, NUDT14

Column: 41586_2026_11153_MOESM13_ESM.xlsx-SOX2_score-Supplementary_Table_11_SOX2_genes_PMID_35067686
Genes (149): KCNS3, ITPR2, P2RX2, NFIB, TP53I11, PDE8A, ARRB1, EPHA2, TRPC1, KCNN1, ESRRG, BMP2, FGFR2, PHACTR1, LGI2, MFSD6, NRARP, PCSK6, KNDC1, TSC22D1, IGF2BP2, PLXND1, IRX2, GPRC5B, TOX3, GPRIN2, SDK1, WNT9A, EPHX1, NPAS2, GABRD, FIBCD1, CDK14, ATP2A3, HOMER2, MYB, GPR153, TNK2, PLPP4, CRIM1, AMZ1, ENTREP2, SEMA3E, RNF24, TMEM131L, BATF3, SIX2, TMCC3, FAM20C, CERS4, CERK, RTN4RL1, SLC25A29, HOXA9, RCOR2, MARK1, PTHLH, ASXL3, H2AC20, C3orf80, POGLUT3, BMAL1, LASP1, TMCC2, KIF26A, MGLL, EFNA5, PER3, AUTS2, GPR161, ST3GAL4, SLC41A2, EPPK1, RRBP1, GRID1, RUNX1T1, C1QL1, NKD2, RGS11, CAPN2, AMIGO2, CHST2, POPDC1, UNC5A, A4GALT, SH3PXD2A, IGFBPL1, RBM24, FBXL7, CTTNBP2, BMP8A, FEZF1, ESPN, MMP17, BMF, FOXN4, DOC2B, METRNL, SPHK1, TIMP2, ATL3, FAM131C, RFTN1, NIBAN2, PXDC1, EFS, ARHGEF28, ANK1, DOCK10, PAX1, PHF21B, RTN4RL2, HLF, LAMC3, SLC22A31, FKBP9, TMTC1, RGMA, OVOL1, NPB, MEIS3, PLXNA2, ALDH1A3, SEMA7A, CHRD, SORCS1, SLC2A13, ITGA9, LRFN5, LTBP4, KCNH3, ADGRB3, KHDRBS3, FSTL3, GRB14, FOXC1, HIC1, POPDC3, FGD6, FGF9, ABCC4, SLC6A11, PFKP, PDLIM1, LINGO2, MAPK8IP3, PCOLCE2, RETREG1, MYCL

Column: 41586_2026_11153_MOESM13_ESM.xlsx-SOX2_score-Unnamed_4
Genes (299): CORO2A, ADAMTSL4, KHDRBS3, PAX1, YBX2, CABLES1, PHF21B, LRP8, SORBS3, CACHD1, POGLUT3, EPHX1, BMF, TBX2, TYRO3, MKNK2, BACH2, ACAP2, ANKRD36, PFKP, SEMA3E, TSC22D1, TLE2, IGFBPL1, H2AC20, ATP11A, FGF9, MGLL, LMX1B, NPNT, HOXA9, GREB1L, FGD6, SPHK1, AMIGO2, ABCC4, TMCC2, P2RX2, TLE3, CTTNBP2, RGMA, TOX2, PDLIM1, DOCK10, AUTS2, HIC1, A4GALT, OVOL1, FADS3, IGF2BP2, ATAD2B, NPB, PXDC1, KCMF1, YAP1, ACBD6, FBXO45, NRARP, PDE8A, LARP1B, HES6, ARHGAP20, PCOLCE2, TIMP2, KIFC3, NFIB, SOX8, TNK2, HES7, EGLN2, SOX12, MFSD6, PRXL2C, TMTC1, SLC7A2, TCF15, ADGRB3, NPAS2, SLC30A2, ZMIZ1, POPDC3, LGI2, SLC4A3, KCNH3, NBL1, PCSK6, CDR2L, KCNS3, RETREG1, POPDC1, RCOR2, KCNMB3, SHB, SYDE2, SENP5, GPR161, MAPK11, RTN4RL2, IRX2, RUNX1T1, PRKAA2, SIX2, PER3, KCNQ2, PLXND1, C1QL1, EPPK1, SLC6A11, ADAMTSL3, USP2, SCAF4, ENTREP2, NRG3, TOX3, ITPRID2, PHACTR1, SLC25A33, FAM131C, UNC5A, HOMER2, CERK, TRPC1, RBM24, GPRC5B, TPPP, ERFE, BAMBI, E2F7, KLF12, FAM81A, AGPAT2, SH3PXD2A, EFS, BMP2, HYI, NT5DC2, SLC22A31, ATL3, EPHA2, PTHLH, UAP1L1, LNX2, NXPH4, KMT2D, GRB14, LASP1, SDK1, NOTCH2NLA, EFNA5, DVL3, CNKSR3, PDGFA, ADAMTSL5, GPRIN2, ME1, FAM171A1, TMEM131L, CAV2, ATP8B1, UBE2H, ZNRF1, LINGO1, CRIM1, CHST2, SVIL, TET2, GOLGA3, VEGFA, PRSS27, NCOR2, ESRRG, MCOLN3, HLF, WNT9A, FEZF1, LAMC3, ANKRD36B, CDH2, NME4, USP25, C3orf80, FIBCD1, AMZ1, ITGA9, PCDH1, LTBP4, MMP17, MARK1, CBX4, TOP6BL, FOSL2, PRSS12, LHFPL2, ST3GAL4, SLC41A2, TMEM44, SEMA7A, IRF2BP2, MAN1C1, NFIL3, KCNN1, SORCS1, ANK1, RGS11, TRAF5, RRBP1, RFTN1, ZNF592, SLC22A15, CHD5, GDPD5, SERPINE2, DENND4B, PAG1, GKAP1, ESPN, SLC2A13, NIPA1, HDAC9, CSRNP1, HECW2, BMP8A, PTPRN2, KCNH2, FBXL7, LINGO2, TMCC3, LYPD6, FSTL3, KNDC1, ARRB1, TBC1D4, BATF3, RTN4RL1, MYO5C, GLDC, H3C15, ALDH1A3, ATP2A3, CAPN2, KIF26A, PRDM16, FGFR2, SLC16A3, LRFN5, TP53INP2, SLC25A25, ARHGEF28, SLC7A5, RNF24, BMAL1, LPCAT4, FAM124A, STXBP5L, SLC25A29, EML6, PRRT4, MYCL, RAPH1, MAPK8IP3, CELSR1, NIBAN2, DLGAP4, DOT1L, CERS4, CRTC3, ARFRP1, ATP1A3, PLXNA2, ASXL3, ARRDC2, FKBP9, RRM2, FAM20C, MEX3D, FOXN4, GRID1, DOC2B, PLPP4, METRNL, RIMS1, CCDC88C, GNPTAB, SYT7, GPR153, CDK14, FOXC1, GABRD, TP53I11, AGAP1, ITPR2, MEIS3, MYB, CHRD, LUZP2, TCF12, SOX18, MGAT5B, NKD2

Column: 41586_2026_11153_MOESM13_ESM.xlsx-Metastasis_score-Supplementary_Table_11_Metastasis_score_-_prostate_cancer_metastasis-associated_genes_PMID_17430594_17173048
Genes (202): ESR2, WDFY1, DCAF7, MORF4L2, SACK1F, TPX2, GIT1, NUB1, FN1, DAZAP1, ENTR1, AR, RIPK2, HBD, S100A8, CSNK1G2, FBXO45, PAICS, TERF1, PRKAB2, NUFIP2, ADAM17, ADAM10, COX19, EPB41, RBBP6, BTNL9, TRIO, CNTLN, PABPC1, LSMEM1, NUCKS1, CELF1, MAP4K4, ORC6, ZFYVE16, LONRF2, GPR158, HSPE1, SPIN1, NGF, GRINA, IBTK, TMCC1, KCNJ15, P4HA1, TMSB10, ZNF281, DONSON, TRIM3, NOL8, CBX5, LARP1, HMBOX1, HSP90AA1, PLXNA1, CDK18, NSD1, POLR2A, LYN, FOXM1, ZBTB7A, H2AZ2, FOLH1, SHPRH, HES6, DXO, DENND11, HOXC6, BASP1, SLC7A5, PRRC1, OSBP2, WNK1, DYNC1H1, RPL37, AK4, TARS1, UGT2B15, MSI2, PPP2R5C, GPATCH2L, ACSM3, ARHGAP1, HS6ST1, RBM39, CEP63, HSPA1A, GNL3L, NFATC1, SPP1, GRAMD4, MAGOHB, PRB4, ZNF395, NPIPB3, RALA, TUBA1B, KANSL1, RAB6B, HBB, LRCH3, FNBP4, BPTF, SLC16A1, SFPQ, ABHD5, PDLIM5, ZNF148, KMT2E, PDP1, TM2D1, SLC35B3, AP2B1, NECAP2, NKTR, ZNF605, GSK3B, CBX4, KMT2C, G3BP1, CPEB4, INTS8, RBBP5, AGO4, KISS1, PRAP1, KLHL28, EP400, RAB12, KBTBD2, TBC1D24, VCAN, FUS, SOD1, DDIT4, ZNF621, TAOK1, SECISBP2, GRB2, TAF1D, DUSP8, PCBP2, LRRC58, PAAF1, UBFD1, THBS2, UBE2Z, EIF1AX, CDK2, PGP, METTL2B, ZMYND8, UBE2O, H3C10, SPG11, SMG1, E2F3, IRF2BP2, CHORDC1, CDKN2D, DDX17, EIF5, ADD1, MPO, CRB2, FSCN1, TIPRL, AIG1, MTF2, TYRO3, BOD1L1, YY1, PRLR, FGFR1OP2, NFATC2IP, HSPA6, CLDN5, KMT5B, ZNF587, VEGFA, DNAJC3, HSPD1, NTM, NCAPH2, TGFBRAP1, RNF149, AGO2, ATG4D, JPT1, NUPR1, ATXN2, ZFP36L1, EML4, HBA1, SEL1L, PDK1, CAMSAP1, BCL2, UBE2D3, ITPR1, HBE1

Column: 41586_2026_11153_MOESM13_ESM.xlsx-Metastasis_score-Unnamed_3
Genes (310): AZGP1, GSTM5, ZNF532, FGF13, EGR3, FOSB, LOC124906262, CACNA2D1, ILDR1, RASL12, FBXO22, SERPINB5, FHOD3, PODN, VMA12, FUCA1, LIMS2, SFRP1, LSAMP, TSPAN15, ANO7, CNTN3, ROGDI, PDZRN4, NDFIP2, PDE4B, CCN2, MCTP2, EIF3A, CWH43, SCD5, MAP3K20, MYLK, KLK11, RARRES1, NR4A1, RBFOX3, TMEM98, TWIST2, TRAPPC1, PER3, MAN2B2, AXIN2, IRAG1, RORB, AMDHD2, KAT5, QTMAN, SSPN, OGN, ITGB8, NSMCE4A, KLF6, CRISPLD2, POMT1, PKP1, VSIG2, WFDC1, SMAD3, RGCC, PPP1R14A, SYNGR4, SMTN, PRRX1, MRPL45, TSPAN2, THBS4, MICA, HEXA, CYBRD1, EIF3J, MVK, CTSO, NR2C2AP, ZFP36, RAB4A, IDNK, SCN7A, PSD2, DACT3, LPAR1, ROBO2, RAB34, DYNC1I2, ALOX15B, FGL2, MED11, TMEM150C, EVA1C, GSTA4, ZCCHC3, PTN, FMOD, RNF43, PPP3CB, GLI3, NBL1, TMEM129, SMPDL3B, NEFH, FGFR2, INTS11, CHRM3, DPH3, TEN1, SMAGP, SWT1, TSHZ3, MN1, FAM107A, BBOF1, NDNF, PTPRN2, COL8A2, ANXA11, TUBB6, RWDD2B, DNAJC10, EFEMP2, BMP4, CIMAP3, EFS, RNF150, WNT5B, RAB23, TOP6BL, ALDH7A1, PWWP2B, GLIS2, BOC, PPP1R12B, MRGPRF, KLF4, PCDH18, CAB39L, MVB12B, LRMDA, PPM1L, PTGS2, FOS, PDE5A, ANKH, KLF3, EGR2, CNST, MCC, RRAD, RNF180, RAB27B, HPS1, TIGD2, SYTL1, ISL1, PCDH7, THSD4, SOX2, NAGLU, NECAB3, MOXD1, CDNF, RBM24, CACHD1, RPS27L, ZNF747, UPK3A, TBC1D9B, PAMR1, TM9SF1, XAB2, VMP1, ARMCX1, SLC20A2, KLK3, SLC22A17, APCDD1, HSPB8, RRAS, FAM135A, PDPR, DDR2, NT5DC1, SLC30A4, B2M, FAM3B, IGFBP2, C11orf52, NFIA, TMEM106B, JAM3, PYCARD, CAV2, PMEPA1, PCOLCE2, DBNDD2, CNOT6L, SEMA3C, SYNPO2, CCN3, SERTM2, IER2, CUEDC1, WFDC2, SORBS2, SPOCK3, MX1, COL13A1, PRPF40A, MEGF6, ITIH5, ARL5A, RILPL2, SLC15A2, GPX7, CFL2, TNIP1, SYS1, RAMP2, GSTT2, TXNDC11, ZMYND11, EPHB6, HSD17B14, ERBB2, KCNN4, ASAP3, GHDC, BCAS1, TRIM29, TRMT6, PSD3, PI15, ARHGEF10, PARM1, GOLM1, ASB2, GSTO2, MISP, MAGED2, PSPC1, AMD1, LHPP, SMOC2, ZNF483, ADIRF, AHNAK2, EPHA3, EYA4, DPP4, SRRD, CAPS, SMIM1, DUSP2, PAK1, TNS1, RASSF4, ZNF641, ANTXR2, EPC2, RAB40B, STARD13, GABBR1, SFT2D3, PDGFC, KRT15, ATF3, DEF6, MYG1, SLMAP, BMPR1A, NINJ2, PNRC2, ITGA4, PIGT, ACYP2, CD38, ZBTB4, ME3, BMP7, B3GALNT2, SELENOM, DNALI1, RNF10, LFNG, CLCN7, KIAA1191, DUSP1, SPATC1L, KRT5, MTPAP, PGM5, CIRBP, IQGAP2, PRICKLE2, KLK10, MXRA5, CDH10, TMSB15A, RLN1, ECHDC1, STAT2, ECRG4, ARHGAP27, BTG2, VPS36, NEXN, FBXO2, ALKBH3, MLLT10, AHI1, P2RY1

Column: 41586_2026_11153_MOESM13_ESM.xlsx-Metastasis_score-Unnamed_5
Genes (14): GRK5, DVL3, FAF1, IER5L, NAPB, CDKAL1, CAMKV, NEDD8, TUBA4A, RHBDF2, RAB6B, EVC, DPYSL5, RIMS2

Column: 41586_2026_11153_MOESM13_ESM.xlsx-Metastasis_score-Unnamed_11
Genes (20): PCM1, MATN3, MIA3, IER2, TMEM87B, LPAR6, TMEM131, MESD, UBE2J1, ABCC4, KDELR3, TNFSF10, CTBP2, FOLR3, CTSZ, TMEM98, TMEM50B, NECTIN2, GRIP1, TM9SF2

Column: 41586_2026_11153_MOESM17_ESM.xlsx-Extended_Data_Fig_1l-Source_Data_-_Extended_Data_Fig_1l; 41586_2026_11153_MOESM17_ESM.xlsx-Extended_Data_Fig_2c-Source_Data_-_Extended_Data_Fig_2c
Genes (13): INSM1, SCN3A, ASCL1, PCSK1, ENO2, NKX2-1, ELAVL4, SCG3, CHGB, CHRNB2, SEZ6, SYP, CHGA

Column: 41586_2026_11153_MOESM17_ESM.xlsx-Extended_Data_Fig_10d-Source_Data_-_Extended_Data_Fig_10d
Genes (526): CHD2, ZNF518A, SRF, FOXK2, TBX2, NCOA1, ZNF687, HMG20A, ZNF138, TRIM22, KLF9, ZNF446, ZNF629, ARNT, ZFY, ZNF256, SIX4, GZF1, GLYR1, ZNF148, BCL3, STAT6, SPEN, KLF12, ATF3, HHEX, ZNF394, IRF9, IRF3, MAF1, TBPL1, HLTF, RUNX3, SPDEF, FIP1L1, TAF7, ZBTB5, KLF7, SP1, ISL2, MYB, ERF, ZNF281, TSC22D2, TFDP1, BACH1, CEBPB, ZNF623, HBP1, NKX3-1, ELF4, EED, ZNF383, ZXDC, ZNF264, TBX21, BCLAF1, ATF7, CBFA2T3, NR2C2, DR1, POGZ, USF1, ZNF343, SIX5, TOX2, FOXP1, TRIM25, CHAMP1, DBP, KAT7, HNF4G, IRF5, TFAP4, PHF8, CTBP1, SMAD1, ZFHX2, SMARCE1, GATAD2B, ZHX2, SCRT1, ZNF274, ZSCAN30, SMARCA4, RXRA, GLI4, CTCF, KMT2B, RFX3, E2F4, ZNF557, ZNF3, ZNF2, HMGXB4, ZC3H8, PRDM10, KDM1A, ZBTB40, ZNF431, ZNF391, ZNF843, MAX, ZNF221, PBX2, MEIS2, ZNF740, HIVEP1, GTF2I, E4F1, ISX, KDM5A, ZNF430, ZNF444, HNF1A, ZNF510, HDAC8, ASH2L, L3MBTL2, ZNF792, ZNF692, LIN54, KLF13, ZNF777, ETV4, ZNF608, THRA, ZSCAN20, LCOR, ZNF225, IRF2, SCRT2, KLF1, IKZF4, RBM25, ZNF30, KDM2A, ZNF737, ZNF20, NFYA, TGIF2, ZNF580, ZNF407, ZNF367, ARID4B, UBTF, ZNF146, MAFF, ZNF12, ZSCAN31, ZBED1, PHF21A, GMEB2, ZNF543, SIN3B, ZFP69B, DRAP1, TBP, ZMAT3, ILF3, RBPJ, PRDM4, RELB, OSR2, ZNF766, MAFK, IKZF1, ZBTB44, ZNF891, TFCP2, NR2F1, EBF1, ZNF449, TOE1, SFPQ, TEAD3, IKZF5, ZFX, SNAI1, NEUROD1, ZNF76, TAF1, DMAP1, DIDO1, ZBTB11, NR4A1, TBX3, ZBTB48, ATF1, WT1, STAT1, BMAL1, ZNF83, ATF2, SP2, SREBF1, ZBTB14, RNF2, ZNF778, ZSCAN12, ZNF709, ZNF24, MEF2A, NFRKB, POLR2G, VEZF1, GATAD1, ZNF331, TAF9B, ZFP91, MTF1, ZNF490, KDM5B, ZNF610, SP3, KAT8, ZNF609, SOX13, ETV5, ZNF143, SRSF1, CC2D1A, TEF, U2AF1, NFIA, ZNF784, ZNF678, SMAD3, NFIL3, ZNF607, ZEB2, MXD3, HDGF, ZNF697, HMGXB3, E2F1, GFI1, CLOCK, KLF16, SATB2, HOXA5, HNRNPL, BRD9, MTA2, ZNF619, MYBL2, ZNF7, ZSCAN16, HMGN3, GABPB1, ZKSCAN8, ZNF761, PAXIP1, BRCA1, ZNF263, HCFC1, ZNF561, ZNF324, PRPF4, ZNF775, NUFIP1, ARID1B, ZNF234, YY1, ZGPAT, AHR, CREB3L1, ZNF503, MED1, ZBTB10, ZXDB, MXI1, ZSCAN9, GTF2F1, MLXIP, KLF6, JUND, E2F5, POLR2H, ZNF830, TCF3, NAIF1, NONO, ZNF335, JRK, ZNF639, TFE3, ZNF124, KLF5, ZNF282, ZNF44, IRF1, ZNF768, MTA3, SMARCC2, DPF2, ZNF317, ZNF414, KDM4A, SETDB1, THAP1, ZMIZ1, THAP11, ZNF512, ZSCAN5A, ZNF232, MNX1, E2F6, E2F3, WIZ, ZBTB20, ZNF217, THAP8, TARDBP, ZHX1, GABPA, TEAD1, ZBTB25, ZFP1, RB1, JUN, ZNF239, CREM, TBX18, HDAC1, SIN3A, GATA3, BHLHE40, FOSL1, MXD1, SKIL, ARID4A, SMAD5, GTF2E2, NFYB, PCBP1, ZNF189, ARHGAP35, ZBTB43, HES1, ZBTB2, NBN, ZNF350, ZBTB9, ZNF782, TCF15, FOXK1, ZNF713, HSF1, GMEB1, NRL, MYC, NCOR1, ZNF703, HIC1, ZNF48, ZNF142, ZEB1, ZNF574, SMAD4, FOXP4, ZNF384, HES4, CBFB, MNT, THAP9, NFKBIZ, YY2, ATF4, TAF15, MAZ, HNRNPUL1, MEIS1, ZNF615, POLR2A, ZNF223, ZNF556, ETS1, SHOX2, YEATS4, EGR2, ZNF121, KLF8, ZNF395, SAFB2, SPI1, FOXM1, ZNF600, ZBTB6, REST, DDX20, ZSCAN23, ZNF776, PHF20, TAL1, ZNF785, LARP7, ZBTB8A, ZSCAN21, TRIM24, ZBTB33, TCF7L2, ZNF329, NR2F2, E2F8, ELF1, HNRNPLL, SP7, SREBF2, KDM4B, FOXC1, MXD4, NFATC3, ZNF501, RFXAP, ZIK1, AGO1, ARID5B, RBM22, EGR1, SUPT5H, ZNF786, ID3, GTF2A2, POU2F2, ZFP64, SRSF4, TCF12, HNF1B, PAX5, TBL1XR1, KLF10, MBD2, ZKSCAN1, ESRRA, NR3C1, ETV6, ZNF772, HOXA3, ZNF333, LCORL, RBM39, EMX1, FOXA1, ZNF84, FOXP2, AGO2, FOXA3, NFIC, RBBP5, NKRF, ZNF316, ZNF773, GATAD2A, RAD21, ZNF511, SOX6, NFAT5, CREB1, SMC3, KLF17, ZNF230, NR1H2, GLIS1, NR2C1, FOSL2, MLLT1, ZNF572, CHD1, ZFP41, ZBTB21, HMG20B, ZBTB7A, ZBTB38, REPIN1, ZFP3, ZNF605, NR0B2, MIER1, ZSCAN29, ZNF710, ZNF17, HDAC2, XRCC5, YEATS2, EP400, BRD4, ZNF280B, ZNF660, RBM14, MIXL1, NFKB2, PML, ASH1L, EEA1, NFE2L1, ZNF451, RERE, RBFOX2, LBX2, ZNF839, RREB1, INSM2, ZNF33B, POLR2B, EP300, KLF11, ZNF184, FUS, ZNF770, ZNF616, ZBTB26, ZNF548, BCOR, SAP30, HINFP, SAP130, PHB2, ZNF207, ZBTB17, CAMTA2, RCOR1, NRF1, ZBED4, ZZZ3, TEAD4

Column: 41586_2026_11153_MOESM17_ESM.xlsx-Extended_Data_Fig_10d-Unnamed_1
Genes (379): ETV1, TBX2, POU2F2, CBX3, E4F1, SRSF1, RUNX1, ZSCAN31, KDM2A, ZNF30, NR5A2, ZNF574, ZNF503, ARHGAP35, ELF1, AFF1, KLF6, ZNF616, ZNF592, TFAP4, ARID4B, POLR2A, ZNF703, ZNF280D, MXD1, NFYA, TAF7, ZMAT3, PHF21A, MAX, ZNF639, SMAD1, NCOA6, SKI, ZNF614, CREB3L1, SP110, ZNF607, AGO2, FOXK2, CREB1, ZNF777, ZNF281, ZSCAN22, MIER3, ZNF678, ZNF775, MYNN, NONO, NR0B2, ZNF501, GLIS2, TARDBP, PITX1, POGZ, EP400, ATF6, ZNF770, BCL3, MXI1, ZNF605, NKRF, NR2F6, MTA3, KDM5B, KLF16, PRDM1, ZNF692, AHDC1, ZXDB, RBM14, TEAD1, ZNF768, RB1, MNT, TCF12, ZNF219, NR2C1, NR2F2, ZBTB10, ZNF710, BACH1, RAD51, MIER2, ID3, DACH1, FOXK1, ZNF44, TAF15, RXRA, ZNF350, SP7, RBFOX2, ZNF580, KLF13, ZNF782, LIN54, TBP, NFKB2, DPF2, TAF9B, BHLHE40, ZNF217, SMC3, ZNF772, MITF, VEZF1, ZHX2, ZNF232, GATAD1, KLF9, ZNF335, ZNF317, SIN3A, DRAP1, POLR2B, ESRRA, EHMT2, GMEB1, UBTF, YEATS4, ZBTB26, ZNF850, ZNF207, MXD4, TAF1, ZSCAN29, ZNF451, CHD1, ZNF343, SP1, HLTF, PATZ1, GATA4, ZNF414, SMARCA4, CC2D1A, ZNF766, ZFHX2, SCRT1, RBM39, CBFA2T3, ASH2L, RARA, ZBTB17, ELF2, ZNF189, IKZF2, MED13, HBP1, GLI4, HOXA3, SATB2, E2F4, MEF2B, ATF2, IRF2, SMAD5, CTCF, ZNF619, OVOL3, E2F3, ATF7, PRDM10, ZNF891, EED, ARID1B, SUPT5H, NRF1, ZNF691, CLOCK, L3MBTL2, NFKBIZ, ZNF274, E2F6, NFIL3, HMBOX1, SOX6, KDM1A, LARP7, JUND, KAT8, RBPJ, ZC3H4, ELF3, CHAMP1, SAP130, ZNF530, HNF1B, ELF4, USF2, HNF4A, CTCFL, DMAP1, PBX2, SAP30, IKZF5, ZNF407, CHD2, MNX1, ZNF264, DZIP1, ZNF674, THAP11, ZNF331, KLF1, CEBPG, EGR1, ZIC2, ZNF598, MEIS1, ETV5, ZNF33A, ZNF431, HOXB5, GATAD2A, SMAD3, SPI1, ZFX, ZNF83, ZFP14, NBN, HNRNPLL, ZNF12, HLF, IRF9, GLYR1, MAZ, NCOA1, TEAD4, PML, XRCC5, CREM, ZNF24, PKNOX1, YY1, ZNF485, BCL11B, TFDP2, NFYC, ETV4, ZFP82, ZNF33B, MYC, ZEB1, ZNF778, RCOR1, PHF20, FOXO1, HDAC1, KLF11, ZBTB7A, ZBTB40, ZFP69B, MGA, MTA1, ZNF143, ZNF101, ZGPAT, ZNF707, ZNF816, HIVEP1, PAX5, FOXM1, ZFP91, RBBP5, ZFP1, ZNF282, RREB1, HDGF, MIER1, DNMT1, BCL6, SOX18, ZNF687, CTBP1, GABPA, ZIK1, CBX1, GLIS1, SMARCA5, ZNF697, MEF2D, SKIL, POLR2G, ZNF784, RNF2, ZNF543, HMGXB4, OVOL1, PCBP1, ZNF576, ERF, SNAPC4, ZBTB20, GTF2F1, THRB, SPEN, NRL, RFX5, MYBL2, PPARG, MLLT1, REST, ZZZ3, THAP9, ZNF329, TEF, ZNF280B, PRDM4, PAXIP1, ARID5B, TBX3, ZNF263, NR2F1, FOXP2, ZBTB11, E2F8, EP300, ATF1, SP4, TCF7L2, GATAD2B, SMAD4, ZFY, ZNF483, ZNF391, ZNF600, SP2, NR2C2, KDM5A, ZBED4, HCFC1, ZXDC, ZNF552, ZNF138, ZNF460, GZF1, ZNF526, ZNF547, SCRT2, ZEB2, E2F1, ARID4A, KAT7, ZNF446, KMT2B, ZBTB7B, SRF, MEIS2, TBL1XR1, HOXD1, HES4, NR5A1, JUN, FOXC1, ETS1, GABPB1, RUNX3, SMARCB1, AGO1, ZNF709, U2AF2, HDAC2, ZNF608, ISL2, FOSL2, IKZF1, KMT2A, ZBTB48, KDM3A, E2F2, BRD4, ZNF558, TFDP1, USF1, MTA2, MXD3, ZNF444
